Paper: PMC7758504
Gene lists read by software from the paper's tables and supplementary files (Rummagene). Names were converted to human gene symbols, whatever the organism studied; row order is not kept.

Column: fmolb-07-562416.nxml--Gene
Caption: and tumor-related biomarker expression (including Nf1, H3F3A, CDKN2A, IDH1, and FGFR1/2) as shown in **Table 2**  Correlation between PTEN expression and tumor-related biomarkersNF1H3F3ACDKN2AIDH1FGFR1FGFR2
Genes (6): CDKN2A FGFR1 FGFR2 H3-3A IDH1 NF1
